Paper: PMC5751865
Gene lists read by software from the paper's tables and supplementary files (Rummagene). Names were converted to human gene symbols, whatever the organism studied; row order is not kept.

Column: bmjophth-2017-000096.nxml--Mutation
Caption: full-field electroretinography. Seven participants had recognised mutational variants on next-generation sequencing, as illustrated in **table 1**  Demographics of all participants*USH2APRPH2RPGRPRP31IMPG2
Genes (5): IMPG2, PRPF31, PRPH2, RPGR, USH2A
